Paper: PMC11949045 (part 1 of 2)
Gene lists read by software from the paper's tables and supplementary files (Rummagene). Names were converted to human gene symbols, whatever the organism studied; row order is not kept.

Column: jciinsight-10-186409-s163.xlsx-OVCAR3_A3A_V1-Gene
Genes (173): TP63, SFI1, FMNL1, IL9R, ARHGAP31, TMEM150B, CROCC, H2AC17, SCAPER, EIF3A, ZNF17, TMPRSS15, DGKB, CCT4, PALD1, GATA1, CFAP96, NSD1, EXOC4, SANBR, CCDC81, SSC4D, ZNF654, STARD8, XIRP2, FASTKD5, RNF123, TRIM42, USF3, SNX16, DACT1, NCKAP5, AGAP1, NPR1, PLD6, LAMB1, TNIK, ATXN7, PLA2R1, DPEP2, UBXN2B, SNX11, TMEM51, PKP3, VPS54, SYNGR3, ZCCHC2, NEFL, MLIP, NAALADL2, GJA10, EXD3, CDC6, TMLHE, DISP3, PRAMEF17, TMED2, OAZ2, CDC42BPA, VPS53, PTK7, HDAC5, PIGR, TDRD15, BHLHE22, P2RY2, ZNF816-ZNF321P, GAS2, SNCAIP, HIVEP2, ZNF419, BRCA2, KLHL38, PLOD3, PUM1, USP42, TCF12, PHOX2B, SMC3, ASIC4, NHSL3, ZNF624, TICRR, MROH5, MUC5AC, RSF1, KDM6B, PLPPR3, IL2RA, TGM7, HAUS5, PRICKLE2, CHRNA3, GNG8, STN1, EXOC5, LAMA1, TSC2, ICE2, ITIH6, CES1, MRPS25, LDB3, KIF20A, LIMK1, POMGNT2, VPS16, CIMIP6, NEFH, ZNF585A, STOX1, SPDYE1, TPR, TLR8, MIEF1, OR5D13, PCDHB5, RAB25, CEP170, CYP26B1, RAP1GAP2, ARNT, ALDH1L1, WDFY4, TAS1R1, TTC21B, APOB, PCDHGB3, TMEM64, ADAR, FCRL4, ZNF215, PDHB, RYR3, IPO4, CFAP61, ELL2, KLC2, MOCOS, TCF25, AKAP4, AARS1, ASIC3, MIS18BP1, ABCC5, PLCD4, GLIS3, CATSPERE, BCO2, TPO, TOPORS, EXOC6B, USP32, PDE10A, IL16, MUC16, RACK1, HEY1, NPAT, AKT3, GIPC3, DMD, RNF7, ZBTB7B, CEP63, HCN1, MTMR12, DHX58, ADAMTS12, MAGEB16, FER1L6, TSPAN10, SEPTIN4

Column: jciinsight-10-186409-s163.xlsx-OVCAR3_A3A_V2-Gene
Genes (180): ZNF461, RNF215, SLIT3, ZMAT2, DCDC1, NCOR2, UCP3, PCDH20, PLAAT3, TTLL10, PKHD1, DCAF4L2, KIF20B, BIRC6, TGFB3, TRAF2, MED13L, EPS8, FST, KIF7, SSC5D, RRAGB, AMMECR1, ZNF224, PAXBP1, TENM1, TCFL5, ASCC3, NDN, TRIM77, CREBZF, MIB1, ZNF227, MALRD1, PHRF1, HOMER2, KCNE1, DDX53, CPO, TP53I3, TBCE, PSD3, SELENON, DENND4C, EDAR, DCLRE1A, BRSK1, HIVEP2, ENPEP, ARHGEF38, SLC47A1, NCOR1, HMCN2, CHRNA4, IHH, SLC20A1, SRMS, GIMAP4, ANKRD12, INAVA, RNF10, WDR33, IFI44L, MARK3, PDE3B, PCLO, KIFC2, YY1AP1, USP24, CASP8, CREBBP, ZNF696, THOP1, SYNE1, FAF1, SLC4A1AP, ABCC9, SEMA3D, TXLNA, PPWD1, THEM6, CLDN15, GARIN6, GRIN1, DAAM2, TAF5, VSTM2L, TIE1, MDM4, ADGRG4, ZSWIM5, MOV10, EIF6, DEDD2, RBM25, TIMD4, LARP6, HSPA8, MBTPS2, EFCAB13, ITGA2B, NR2C2, ZNF7, NTNG2, ABR, CCNB3, LEO1, ZNF407, FANCB, BCL9L, TMEM192, OR4K14, L1TD1, HGD, CNOT11, U2SURP, FAM20A, RRAS, SLC27A2, ZNF592, ADAMTSL5, LRP1B, GRIN3A, ZNF318, ZNF878, CCDC61, PRP4K, PSMA7, LY9, ROS1, CLCNKA, RHEX, ZNF185, ZNF347, AFG3L2, SCAP, ITIH3, WNK1, CBL, TINAGL1, KLRC1, APOB, DNAAF2, REPS2, MVP, AMOTL1, BAD, SLC2A5, UNC13D, MAMLD1, DPAGT1, RPL26L1, C19orf18, ALK, UBE3A, PUS7, USP29, UBQLNL, MIX23, SLC7A13, GOLIM4, COL4A4, ARHGEF9, PSMD6, SUCO, GPM6A, GIGYF2, CFAP46, FBXO40, CYP3A4, CPLANE1, PID1, DDR1, TRIM48, CATSPERG, SLC15A5, CREB3L3, ACOT4, PCF11, LGI2

Column: jciinsight-10-186409-s163.xlsx-OVCAR3_A3A_V3-Gene
Genes (210): RANBP2, RNFT1, TDG, GABRE, PRDM12, CFAP46, PHRF1, DIS3, CMKLR2, DOCK11, ANKRD13B, MUC16, SYT6, AGBL5, ANKS4B, CATSPERG, CHPF2, CDH23, MGAT5, PCNT, GZF1, SOX5, SNCB, TRIM77, JAK3, MYBBP1A, HES7, KIF20B, LORICRIN, TENM2, PSMD6, ALPK3, CLCNKA, PKD2L2, STAB1, SSC5D, CRYBG2, ZSCAN21, GATAD1, RRAS, MKRN3, MALRD1, SLC8A3, SAMD3, NLGN3, ANHX, TSPYL4, TIGAR, IRS2, ORAI3, PHOSPHO1, FBXO40, DNAH2, REPS2, ZMAT2, MMP28, CEP63, SZT2, PELO, HECW2, SEC61A2, NRXN1, PSMC6, KCNG2, SAMD15, GABRQ, OBSL1, ZNF878, LRP1B, BAIAP3, ATN1, PLCH1, PPWD1, COA8, TTN, C10orf90, COL4A2, ENTPD4, PUS7, DTYMK, ADSS1, SUCO, EIF4A1, DNAJC21, ERO1A, INSR, AK9, LIN9, COG4, NIPBL, ARHGAP10, SLC27A3, MARK3, GBP4, MDC1, CAMK2B, SUPT6H, TIE1, THSD7A, PSME4, EPHA8, OR4C46, MCM3AP, ZNF347, FAT3, MC1R, RPL10A, CCDC146, SETBP1, FAM107B, SHC3, PXDNL, A2M, INO80, TDO2, DPP6, SAFB2, SCMH1, XPO1, UBE3A, CASP8, HINFP, BCCIP, PID1, UBQLNL, ZNF470, SLC29A2, PSD3, XRN1, TSHZ1, ARAF, REPIN1, SPANXD, MEX3B, SV2B, PNPLA2, PSME1, TEX13A, IFI44L, PUM2, LAMC3, PKHD1L1, ANO10, KAT6A, USP24, TONSL, CPO, UBE2T, SYNE1, PPP1R12C, DYNC1H1, HARS1, NOTCH1, GRIN1, SLC16A12, SRMS, PLEKHG5, OTX2, TRIM48, PKHD1, TPP2, OXTR, MAGEC3, OR51F1, RNF168, CTNNA1, ZNF862, DDX11, ADAMTS20, NUDT18, FBXW12, ADAMTS2, APOB, PRAMEF19, ARRDC4, CPB1, HIPK2, FGFRL1, ADCY9, HECW1, CHAMP1, COL4A4, ZNF674, KIF24, OCRL, TADA3, SLC6A20, PILRB, ALG5, EFCAB13, NEFH, IPO4, ELAVL4, DENR, DENND4C, MIX23, SCAPER, MUC22, DNAJB13, SPOCD1, MGAT5B, FAF1, RYR1, TMEM158, FAM20A, USP45, ZBTB40, LAX1, USP29, LCP2

Column: jciinsight-10-186409-s163.xlsx-OVCAR4_A3A_V1-Gene
Genes (709): ATL2, BAZ2B, SLITRK6, RIC1, FA2H, TMED5, GANC, SON, SMC4, KIF15, PAPLN, ZNF613, C22orf23, GXYLT2, ARFGEF3, NEFH, E2F8, BMPR1B, CDH6, EFCAB14, KCNH7, TRAIP, JMY, CD109, F5, DDX5, DOCK6, CPXM1, ANKZF1, NWD1, PAK4, ZNF229, PTPN23, DNAI3, MAP4, FICD, HAUS3, CHP2, TJP1, ZFP57, WDHD1, PNPLA8, PHRF1, ZFC3H1, LCP2, MROH5, CREG2, MARCHF6, MS4A10, MUC15, NLRP9, CCDC88C, SCN11A, ZBTB6, SPTBN4, STAT4, NDUFB10, TMCO4, HAUS2, MAS1L, GIMAP6, ZNF813, LRBA, PKHD1, SLC22A5, CCDC17, SNX19, SPSB4, OR8B8, KMT2A, RPL7A, LNPEP, GBE1, ARMH1, CAST, AGL, ARMC1, TCIRG1, ZZZ3, SLC38A10, HNRNPL, ZNF706, UGT2B10, CTNNA2, UBXN2A, DMD, PRRC2B, NDRG2, U2SURP, EVC2, ACACB, RAD54L2, GIMAP4, RBMX, ADAMTS5, FAM186B, SAC3D1, ASAP2, ATP12A, COMT, MAPK3, PCDH1, C1orf56, KCNJ12, MAPK1IP1L, MCF2L, TTLL6, ARL17A, FOXO3, FBXO27, HIP1, PJVK, NCAN, SEMA4F, LIN7A, TCHHL1, C10orf71, AGBL3, KRABD3, PPM1N, GLCCI1, TCEA1, ACOT13, LSM14B, IRF7, FBN3, CD1C, ATAD2B, CYC1, EPHB2, ZNF653, CHRNA2, ZNF469, LANCL1, HEY1, DNAH17, MGA, CCDC82, CEP72, OGFOD1, TMX4, REELD1, OMA1, IVNS1ABP, ITGA11, H2BC9, HMGN1, FRYL, NCOA6, PECAM1, LIMA1, FAM171A1, ATG2B, CASS4, IK, TRPM8, PGM1, OLIG2, PEX13, P4HA3, PPM1D, CC2D1A, CNTN4, ZNF608, SMG1, ZC3H4, LZTS2, PPP1CB, H1-2, KDM2A, DRC1, HACD2, LARP1B, PAF1, EMILIN2, CLEC4D, SAP25, ARL6IP4, GATAD2B, FTH1, EPB41L1, SLCO1C1, CHD8, ATXN1L, SETD2, ZAN, ADAMTS1, SAP130, UBE4B, SELENOF, BCO2, EXOC5, SH3RF3, TSEN54, DUSP15, PLCB2, BCORL1, THOC6, ADRB1, SPHKAP, TXNDC9, TTC21B, ZSCAN29, KIF22, PPFIA3, ACAP2, USP44, HSF1, SERPINA12, CADM3, MAN1A1, ST6GALNAC1, NLRP5, IGSF1, ITGAE, BLOC1S5, CFI, SIGLEC1, SIRT7, FMR1NB, PIWIL2, TPTE, RBSN, ZNF142, SYNM, NOL7, SRBD1, DTX4, ZNFX1, KIF4A, PIGX, ITGB2, PROSER3, GSTT4, NUP153, STK11IP, AKT3, CASC3, ZC3H3, NOS2, CRTAC1, ACSL6, P3H4, TNS1, KIF25, MAML3, SMARCD3, METTL26, SLC38A1, KCNC3, ITSN1, GALNT5, DHH, ARHGEF33, SPRR2G, PER3, SLC25A23, OR52N5, FBN2, PDIA4, SCUBE2, SENP1, PIK3R2, SMC1B, PGLYRP3, ILF2, CIROP, HSD17B6, EFCAB6, PRRC1, GSTA2, FNTA, GRIN1, SCN4A, NCAM2, TMCC1, COA8, NCKAP5, FUBP3, BTBD8, NPHS1, SERPINB10, KNG1, MMP17, HELZ2, FLNA, TFCP2, FCRL3, ZBTB38, OR5M10, FGG, KRTAP5-7, AMTN, TIGD7, CYLC1, TP53, CACNB4, PLCH1, ZNF354A, PAX9, LRP4, APC, LTBP2, COPB1, MMP8, TVP23A, SPECC1L, PTGES2, NEDD4, KPRP, PLEC, ZFHX4, PSD3, SLC36A1, ALK, PUM3, ACSM2A, NPAS3, NBPF3, MTOR, REL, IFT122, FAM114A1, TNRC6B, BTK, ZNF438, NLRX1, ARL13B, XAB2, DISP2, BRD10, FUT4, CFAP210, P4HA2, C4orf33, PRR36, RBM11, EDA, HSPA5, NMD3, NBEAL1, TRPM2, KRT13, PLEKHS1, WWC2, NCSTN, TTN, C6orf47, SLC67A1, ERICH6B, NUP85, FLAD1, TMTC1, TGFB1I1, PRAMEF20, UHRF1, MYH2, TRUB1, CPNE3, ANKRD36, DCAF6, HNRNPH1, KRT80, CHD6, PTPN12, GOLM2, DAB1, MXRA8, ATRX, PTN, EPG5, RNF8, MICAL3, MMP15, SFSWAP, NPC1, DNAH14, TENT4B, CGAS, WDR91, SP140, NECTIN3, IL11, ZNF550, GCH1, FGA, ZNF605, TRIP11, MATR3, MUC19, PIWIL3, TTL, IGSF10, SLC8A1, DAZL, CBX3, CHD2, BFSP1, GOLGB1, DIAPH3, CDH23, MAGEC2, COL23A1, CHN2, DNAJC28, SIMC1, SLC12A3, KTN1, MGAM2, PARP14, KIF1A, MAGEC1, CPAMD8, HELLS, RFC1, FBRS, CTAGE15, CCDC73, DLEC1, STAB2, LILRB5, SDCCAG8, ABCB4, ZNF578, PRSS36, NQO2, RIPOR3, FGD4, GMIP, OPHN1, TCHH, CACNA1A, ADAMTS19, MYL2, DLC1, TSPAN6, ADGRE2, GPR157, USP39, TLE1, DGCR8, KRTAP12-1, CLCNKA, SAV1, MYO1F, GADD45A, TNFRSF19, ABCD2, EPPK1, HHIPL2, ARFGAP2, L3MBTL1, OR52N4, ESR1, ZNF7, SZT2, AP4B1, SLC15A4, ZNF84, USP34, MRGBP, COL6A5, OR7A10, POM121L2, GLIS1, DEFB114, MYO6, OTUD1, CTIF, TECRL, SMARCD1, OR10K2, IFRD1, F8, HOXC11, N4BP1, ITPRIPL1, LRCH4, COL16A1, FAM237A, SLC9A2, MROH7, SQSTM1, NR4A2, SLC22A25, HECW1, ABCA1, SEMA3G, NLRP11, FMN1, ZNF687, MORC4, GCNT2, FAXDC2, NUDT16L1, SLC40A1, PAGE2, NLRP13, EHMT2, TNNT3, ARHGEF17, POLG, SLC12A2, SLCO2B1, CACHD1, LRRC45, NHLRC1, SHANK1, OR8H3, ZFP62, SMC6, ITIH2, SULF1, MICAL2, OR1J4, DISC1, TMEM255A, NUDT16, GABRE, ABHD13, HSP90AA1, EDRF1, EXTL1, KRT1, CHRNG, AGBL5, CRB1, MB21D2, GK5, PPIL2, UBR4, ACAN, PAPPA2, SENP6, PCDH11X, COG5, PTPRT, STARD9, SLC22A12, KAT6B, CCDC74A, ZNF132, DYRK1A, ZSCAN18, LPIN2, C6orf136, SLC5A2, AGAP2, CNGB1, KMT2B, PEAK3, DPYS, TMPRSS13, DNAH6, EVI5L, POU5F1B, MYO5C, TECR, MTMR12, TASOR, AKAP12, ANKRD11, ZIC3, PRUNE2, ERVMER34-1, YME1L1, PGBD1, ADAM23, NFATC2, MOCS3, PNMA6F, HMMR, CLSPN, PRKAA2, ALG13, TMCO2, DMBT1, PRR14L, MPRIP, KLHL12, DZANK1, ADAM17, PAMR1, TMEM121B, RBM25, PARP15, GDF5, PRAMEF12, XIRP2, NAALADL1, TRO, HEATR1, RNF10, HAUS5, PIP4K2C, MUC4, RASAL2, SNX27, PDE4B, ADA2, NFE2L3, CYP21A2, NSD2, IL27RA, PWP1, RMC1, GPR135, DNAJC6, PDZD2, PIEZO2, PIK3CA, MCC, UBXN4, AHNAK, ANKRD7, KIRREL1, ZNF165, OXR1, RBBP6, RPS6KA4, NEK11, ESCO1, LTBP3, EIF1AX, SRPRB, ARHGAP36, ARHGAP33, HIPK2, FAM167A, PAFAH1B3, COL12A1, MYOC, ZIC1, MTO1, HIVEP1, SMARCC2, DLX3, ZSCAN32, CEP41, BRD7, QRICH1, JARID2, NCOA3, DENND4B, KIAA1755, ADIPOR1, CCDC154, DYNC1H1, MSC, PSPH, RAB3GAP1, APOB, SLC5A11, CHST1, IKBKG, WNT6, DPM1, MAGEA3, KIAA0408, ALKBH6, GSK3A, ALPK3, YLPM1, MTCL2, CLCN2, PRSS55, SRRM1, LIPE, PPIP5K2, WASF3, NDC80, PYCR3, ADAMTS20, ANLN, ZNF749, MYO18A, ZW10, KIF4B, FASTKD3, FBXO10, PLCXD2, SLC7A3, RTN2, FRG2C, SELE, PCBD2, TDRKH, MMP14, G3BP1, NLRP1, RAPGEF6, HACE1, PCDHA2, FMO2, EXO1, ACTRT2, MED27, NMT1, SLC12A1, UBQLN1, CHD9, C3orf38, S1PR5, MUCL3, HBS1L, ANKRD62, DICER1, NSUN7, DNASE2B

Column: jciinsight-10-186409-s163.xlsx-OVCAR4_A3A_V2-Gene
Genes (80): ZNF578, SPTBN1, OR2T6, OR51A4, SIGLEC16, ZNF229, FERMT1, CD3G, ZDBF2, IL13RA2, NEDD4, APC, EPPK1, GABRB2, COL6A3, MYL2, ST6GALNAC1, RELN, MYOM3, SLC4A1AP, TECPR1, ZNF723, IFITM10, GTF3C1, SART1, MUC3A, WNK3, OR10A3, PRKCG, IL4I1, FAT2, GIT1, ZNF705G, SPMIP7, HOXD13, TLR10, EIF4G1, LIN7A, PCDH12, ABCA9, DRC11L, PCSK6, GPI, ADAM10, DMRTB1, RFX1, BPHL, GLP1R, CCNC, SCAF4, SGCD, COL6A6, TTN, TSHZ2, RNF213, RPL22L1, BLZF1, STAM, SIGLEC11, DVL2, BMP7, PZP, CERS6, CUX1, PLK2, LAMP2, EIF2A, IBSP, VPS13C, KMT2C, IFIH1, MMP12, FZR1, GBF1, APOB, RHBDF2, CCDC6, PRICKLE2, SCRT1, PCDH8

Column: jciinsight-10-186409-s163.xlsx-OVCAR4_A3A_V3-Gene
Genes (176): MUC17, SPICE1, ADCY2, CUL1, CNTRL, SPEN, EVI5, TRPM3, TDRD1, PODNL1, PHF20L1, PCDHGB1, SORCS1, ATOSA, NES, ADAMTS2, SGCZ, MUC19, OXSM, ZNF518A, PTPN1, EGF, COL4A4, OR10R2, COL21A1, NLRP3, TSKS, C8orf34, KRT83, SRRM4, RBM18, ACOT12, STIL, HHIPL1, APOB, DPF1, CPT1A, TNFRSF6B, TM9SF4, LTK, EIF3A, SIGLEC11, FOXI1, ZNF655, H2AC8, SGPL1, SYNE1, OSBP2, EMD, VEGFA, ASIC2, SPTAN1, AFMID, INO80B, MAP4K4, CCDC81, KANSL1L, SPTBN4, SIGLEC16, MIB1, NCAPH, NIPA1, KRT72, ARHGAP9, MGAM, VWA7, RINT1, ZNF578, WDR17, CAMK2G, MYH14, SEPHS2, MAPK8IP3, SYTL4, CCDC57, SNRNP200, PLCB4, ANK2, ULBP3, PSTPIP2, ARHGAP23, TRO, LEKR1, TRPV6, ANKRD40CL, AK9, KMT2C, FAF1, NEUROG2, SLC1A5, MAGEE1, KLK2, RIF1, MAGI2, GLI1, ERAP1, PLXNA1, NUTM1, RUFY2, HTT, SFXN4, SLC38A3, WWC2, DNM2, KCNE1, ZSCAN2, MPPED1, PLD1, FRG1, STAU1, PPFIA4, FAM171B, PLEKHM2, UNC45B, ANKRD44, ADGRV1, CCDC85A, RHOG, BACH1, KEL, TDRD15, SSH1, LEPR, SLCO6A1, NAT8, SDK1, LMBRD1, EIF5A, DGKB, ITGAL, PALM3, MYO6, HERPUD1, DBT, EPHA4, SLC4A7, ZNF34, MGAM2, TSHR, FCRL3, AGMAT, KIAA1958, GATAD2B, SLC20A2, LIPN, ZNF234, LSMEM2, CDC16, TNRC6A, NCBP1, OR2A2, CEP350, RBBP6, HMCN1, MYL2, XKR5, ATF4, AHCTF1, REG1A, MAS1L, PLXNB2, MAGEC3, NT5C3A, DZIP3, ATP6V0A2, VWA5B2, MRPL38, TRMT11, ZCCHC14, SP140, RAPGEF6, MROH5, MYOM3, CFAP58, PES1, APOL4

Column: jciinsight-10-186409-s163.xlsx-Mut_shared_in_2_cell_lines-Gene_name
Genes (37): USP29, IFI44L, CASP8, UBE3A, CFAP46, PID1, COL4A4, TIE1, TRIM48, ZNF878, KIF20B, SIGLEC16, FBXO40, KMT2C, ZMAT2, MALRD1, TRIM77, ZNF347, PSD3, PUS7, SIGLEC11, SUCO, UBQLNL, FAF1, MIX23, PSMD6, CATSPERG, LRP1B, REPS2, GRIN1, CPO, MARK3, DENND4C, PHRF1, FAM20A, MYOM3, PPWD1

Column: jciinsight-10-186409-s164.xlsx-WUSTL_Met_APOBEC3_High_AVG-WUSTL_Met_APOBEC3_High_DEGs_UP
Genes (115): RNASE1, HSPB8, MGST1, MT1H, AK4, GZMB, CXCL8, ALDH1A2, AREG, DEFB1, HBB, HOXD8, PPP1R3B, ITGB3BP, EFEMP1, MED9, WDR74, USO1, CCL8, ERAP2, ITM2A, PDE4B, LYZ, SAMSN1, NAMPT, FOSB, HP, SMIM30, PPP1R16B, RNF150, NR4A2, LAMTOR3, LYRM2, GZMA, AMY1A, COL14A1, SLA, CNN1, LYVE1, VSIG4, ATF3, CAV1, INPP4B, CD59, SLC7A2, NR4A3, SETD7, GABRE, F3, GNLY, PGM2L1, PLEK, SMIM26, LPAR1, PDK4, PKDCC, PECAM1, GNB4, MS4A4A, CYRIA, SFRP1, RPS29, CYP4X1, RAP1B, BCL2A1, ESR1, NXT2, GPC3, SZRD1, CFD, IFNGR1, HBA1, IL7R, RNF152, IGF1, GNG12, ME1, CD86, S100A9, DES, AMY1C, SRGN, APOL6, CD44, ADGRL4, SERPINE1, S100A8, THBD, HBEGF, CPM, FCGR3A, TCIM, RGS5, CCL4, APOLD1, HBA2, ENPP2, RCAN1, HOXD4, DUSP2, TMEM47, DAPL1, TUG1, ACKR1, SERPINE2, PARP2, TNC, CXCL10, GIMAP4, MARCO, FZD4, RGS2, CCR1, PLSCR4, FOLR2

Column: jciinsight-10-186409-s164.xlsx-WUSTL_Met_APOBEC3_High_AVG-Unnamed_2
Genes (128): RCAN1, LPAR1, COL14A1, ITGB3BP, F3, PDK4, LYRM2, CXCL8, NAMPT, MT-ND1, SAMSN1, CAV1, SFRP1, MT-ND3, TCIM, ATF3, INPP4B, ADGRL4, LYVE1, ITM2A, FZD4, MARCO, DEFB1, GZMB, SERPINE2, RGS5, CCR1, ERAP2, DAPL1, PDE4B, PLSCR4, IGF1, CPM, SLA, CXCL10, CNN1, FCGR3A, SERPINE1, MT-ATP8, SZRD1, PLEK, ENPP2, PPP1R3B, ME1, CYP4X1, CCL4, S100A9, PECAM1, SRGN, SMIM30, HSPB8, APOLD1, IL7R, HOXD4, GIMAP4, GNB4, MGST1, RAP1B, VSIG4, PGM2L1, NR4A3, FOLR2, DES, MT-CO2, NXT2, CFD, PPP1R16B, GPC3, HBB, APOL6, HBA1, WDR74, HBEGF, SETD7, GABRE, RNF150, MT-ND4, GZMA, S100A8, MS4A4A, AREG, BCL2A1, HBA2, TNC, CD86, MT-CO1, MT-CYB, THBD, AMY1C, USO1, HOXD8, EFEMP1, MT-CO3, MT-ATP6, MT-ND6, CD44, MT-ND5, GNG12, RPS29, PKDCC, ESR1, MT1H, SMIM26, MT-ND2, ALDH1A2, RNF152, DUSP2, CD59, RNASE1, FOSB, SLC7A2, TMEM47, LAMTOR3, RGS2, AMY1A, NR4A2, AK4, CCL8, CYRIA, HP, ACKR1, TUG1, IFNGR1, MED9, LYZ, GNLY, PARP2, MT-ND4L

Column: jciinsight-10-186409-s164.xlsx-WUSTL_Met_APOBEC3_High_AVG-WUSTL_Met_APOBEC3_High_DEGs_DOWN
Genes (205): ACP4, AOC1, NUTM2G, PLEKHG4B, HAPLN3, STK33, PRAP1, SALL2, CARNS1, MUC20, PRB3, SLC39A4, EPN3, TBC1D3F, PALM3, FGF18, TRIM46, VPS37D, TMEM190, HMGA2, FBRSL1, HES6, SPDYE10, SLC35G6, SLC16A8, RNF113B, HSD11B2, CLDN3, SPDYE2, TNNT1, LRRTM1, SALL4, OBSCN, CDHR5, PRSS50, SPDYE17, LEMD1, IGFBP2, UGT2B7, SPDYE11, ENTPD8, USP17L11, ANO9, PRB1, MYH14, RNF208, AGAP4, BMP7, YPEL4, WNT7A, ARHGEF16, SPDYE15, PIF1, NUTM2B, MLXIPL, NOXA1, MUC4, CBY3, PCDHB5, PGAM2, TNFRSF25, SLC4A11, EPCAM, KIF1A, SCRIB, VWA2, LMTK1, POTEF, DYRK1B, SPDYE18, CFAP73, LCN12, WDR88, SPDYE2B, MAMDC4, LLGL2, USP17L20, NINL, HRNR, RASAL1, NACAD, SPDYE13, ZNF492, POTEE, GP1BA, DOK7, SPDYE6, KREMEN2, WNT10A, PRAME, TAS1R3, CEP72, GLDC, SPDYE1, ANKRD61, SACK1H, EMX2, NUTM2F, GPR17, PAX8, DNAH17, PCDHB12, USP17L18, EPPK1, EVPL, MAPK15, ZNF750, MISP, CLDN6, SPATA12, BOP1, SPDYE5, USP17L22, ZNF469, NKD2, NPIPB5, USP17L17, DNMT3B, FOXP4, TMC4, COL9A2, RCOR2, FOLR1, GOLGA6L10, SCNN1A, CCDC78, PRSS21, EPS8L1, GOLGA6L9, USP17L15, NPIPB15, RECQL4, UPK3B, FAM151A, NAPSA, TMEM80, ARHGAP8, AGRP, SPDYE16, SEMA4G, FBN3, PCDHB9, ALG1L2, CCDC74B, WNT6, PSAT1, OR13H1, IGLL5, TSNARE1, ZNF177, ASPDH, CLDN16, INAVA, TONSL, NPIPB2, SLC6A12, PCDHB3, TSPAN1, PRSS1, PCDHB11, ZNF98, GGT6, LMNTD2, OLFM2, KIF12, PAQR6, SSC4D, SPDYE3, TNNT2, APOA1, LAD1, TEX52, ARHGAP39, SPDYE8, ESPN, TTYH1, PRR36, YBX2, TUBB3, PCDHA13, PNOC, SCX, CHAD, PLA2G4B, RAP1GAP, STPG3, RHPN1, PGLYRP1, CLEC18B, PRB2, LDHD, TM7SF2, TMPRSS9, NPIPB11, SPDYE14, ELOA2, PCDHB10, RGL3, USP17L2, USP17L7, ATP6V1B1, DACT2, SEMA6C, TNK1, AGAP5

Column: jciinsight-10-186409-s164.xlsx-WUSTL_Met_APOBEC3_High_AVG-Unnamed_9
Genes (206): NPIPB3, USP17L20, SPDYE17, PLA2G4B, PNOC, AGAP4, USP17L17, KREMEN2, PRSS21, PRSS1, PRB3, ARHGEF16, LMNTD2, PSAT1, VWA2, BOP1, NAPSA, TSNARE1, PCDHA13, USP17L22, TAS1R3, OLFM2, NUTM2G, ELOA2, DOK7, HES6, TUBB3, MLXIPL, TRIM46, ZNF492, ENTPD8, CFAP73, POTEF, PCDHB12, PCDHB5, PRAP1, PAQR6, FBRSL1, NKD2, PCDHB10, SCX, ANKRD61, TEX52, RNF113B, PCDHB11, USP17L7, PRSS50, WDR88, UGT2B7, SCRIB, SPDYE15, WNT10A, CEP72, MUC4, TMC4, TNNT2, ZNF469, SPDYE8, MUC20, ASPDH, NPIPB5, FOLR1, ESPN, ZNF750, LMTK1, HMGA2, TM7SF2, MAMDC4, SLC4A11, SPDYE1, RCOR2, SSC4D, RASAL1, EPCAM, FBN3, TMEM80, PCDHB9, KIF1A, CLDN16, PCDHB3, EVPL, NUTM2F, CHAD, ACP4, USP17L15, TNNT1, AGAP5, FOXP4, DYRK1B, CARNS1, TMPRSS9, SLC35G6, LEMD1, ZNF98, NPIPB11, NUTM2B, SPDYE6, LCN12, PRB2, YBX2, ATP6V1B1, CCDC78, NOXA1, USP17L2, SEMA6C, RAP1GAP, NACAD, PGLYRP1, TNK1, CLDN3, PGAM2, IGLL5, AGRP, PALM3, TMEM190, USP17L11, LAD1, TSPAN1, CDHR5, USP17L18, DNMT3B, RHPN1, SLC16A8, SPDYE10, IGFBP2, SPDYE18, SPDYE13, MYH14, RECQL4, TNFRSF25, YPEL4, DNAH17, SEMA4G, SALL2, ANO9, GP1BA, PRR36, SALL4, CLDN6, CBY3, TTYH1, KIF12, SLC39A4, AOC1, STPG3, DACT2, EPS8L1, LRRTM1, POTEE, SCNN1A, CLEC18B, ARHGAP8, PAX8, CCDC74B, TBC1D3F, GOLGA6L10, HAPLN3, RGL3, SLC6A12, WNT7A, GGT6, RNF208, SPDYE14, SPATA12, EPPK1, ZNF177, WNT6, SPDYE5, SPDYE11, VPS37D, NPIPB2, SPDYE16, PLEKHG4B, SPDYE2B, NINL, FAM151A, LLGL2, TONSL, STK33, GOLGA6L9, LDHD, OBSCN, NPIPB15, HRNR, INAVA, SPDYE2, PRB1, SACK1H, OR13H1, MISP, UPK3B, COL9A2, PRAME, FGF18, EMX2, ARHGAP39, HSD11B2, SPDYE3, GPR17, PIF1, APOA1, GLDC, EPN3, BMP7, ALG1L2, MAPK15

Column: jciinsight-10-186409-s164.xlsx-OVCAR3_A3A_V1-OVCAR3_A3A_V1_DEGs_UP
Genes (213): MME, EDNRA, EEF1A2, TRIM7, ITGB2, SFRP2, SLCO1A2, PTPRD, SYNJ2BP-COX16, NBEA, CST6, POC1B-GALNT4, STC1, SOX3, CEMP1, CDRT4, ZNF25, MALT1, SHC3, CPEB2, NALCN, HAS3, NIPAL2, KCNMA1, C2CD2, SFRP5, ELK3, MGLL, SERF1A, PLEKHD1, MAMDC2, RUNX2, CA8, ERVMER34-1, BCL11A, AFAP1L2, NT5M, COLEC12, FLRT2, SORBS2, LTB, OSCAR, NCALD, CD14, LAMC3, RP1, SYNE3, DMRT1, KCNF1, DAB1, DAAM2, VDR, EPHA10, CRYAB, NRP1, GAL, HS3ST1, FBN1, TLL2, GBX2, MCF2, CGNL1, NPIPA7, KRTAP2-3, WNT9A, FSCN1, DACT2, FHOD3, SERPINA1, FOSL1, IGFBP7, STMN3, DSCAML1, SOCS2, NPAS2, ARHGEF4, CNTNAP3, DLL1, MARVELD1, SLC14A2, GJA1, CLMB, DYSF, TGFA, TGFBI, THBS1, TNF, KCNJ16, SLC18A3, CYP26A1, LRRN1, HEPHL1, MVB12B, JCAD, SNURF, STK32C, COL17A1, SHISAL1, MCF2L, TMEM178B, PCDHGC4, PADI1, MYBPC2, SLCO2A1, PTHLH, AHRR, ROR2, ALDH1A3, RASSF5, KCNJ2, CLDN1, CHURC1-FNTB, CRAT, CX3CL1, S100A16, BTNL9, PM20D1, SNCG, MT2A, FXYD5, HCAR2, SLCO4A1, SERPINE1, FAM171A1, CD68, BIRC3, MUC13, KRT78, TLR2, SMIM10L3, PYGL, FN1, CACNB4, KRT81, PCDH17, GGT5, MERTK, PDE4A, GOLGA7B, CAVIN2, WNT5B, PLCL2, SLC39A8, KLRG2, MDFI, ITPKA, SLC16A2, DAPP1, STEAP3, HCAR1, KRT16, CYGB, PTGES, CDA, PRSS35, SMIM11, B3GNT3, TICAM2, MTCL1, ANKRD18B, TWIST1, PCDHGC3, CDH16, EDARADD, CSF2RA, DKK1, FAM149A, NEGR1, SEZ6, SMCO2, PCDHGA10, FAM25A, LOXL4, S100A9, RAB7B, CD34, RASA3, CD44, SH2D5, TRIM67, ARK2C, NAAA, CADPS2, QPCT, SPHK1, SYT15, ANK1, PLCG2, PPP4R4, GASK1A, MATK, FRMD4A, KIT, SERPINB7, SERPINE2, ANO1, KCNG1, PLAT, GRK5, SEMA3C, ADAMTS3, LAMC2, MAL, SHE, GREM1, SQOR, PROCR, S100A8, ARAP3, C1QTNF1, CCDC85A, RIMBP3, ETV5

Column: jciinsight-10-186409-s164.xlsx-OVCAR3_A3A_V1-Unnamed_2
Genes (213): NPIPA7, FAM149A, MICOS10-NBL1, PPP4R4, CYP26A1, SOCS2, MUC13, ALDH1A3, EDARADD, ARAP3, FLRT2, FSCN1, LRRN1, CD34, MATK, TGFBI, PM20D1, SMCO2, CADPS2, CAVIN2, RAB7B, TGFA, SLC39A8, C2CD2, PTGES, KRTAP2-3, SLC14A2, QPCT, DKK1, IGFBP7, CSF2RA, PCDHGA10, FBN1, AHRR, TMEM178B, HS3ST1, ARHGEF4, KCNJ2, CRYAB, PLCG2, KLRG2, SQOR, HCAR2, PRSS35, PLCL2, ERVMER34-1, PADI1, BCL11A, CRAT, SOX3, SERPINE1, GREM1, FOSL1, CD68, ITPKA, PCDH17, COLEC12, STMN3, FHOD3, MVB12B, STC1, MYBPC2, DMRT1, TLL2, MTCL1, RASA3, SORBS2, LAMC3, POC1B-GALNT4, KRT78, MALT1, SYNE3, BTNL9, JCAD, VDR, NALCN, EEF1A2, SYNJ2BP-COX16, SHC3, SPHK1, ETV5, BIRC3, C1QTNF1, PYGL, MT2A, SLC16A2, CGNL1, DAAM2, HAS3, OSCAR, MCF2L, CX3CL1, SLC18A3, DAB1, SHE, TNF, PTHLH, KRT16, MARVELD1, TRIM67, TWIST1, PDE4A, FN1, SLCO1A2, CACNB4, SERPINE2, FAM25A, ANO1, LTB, ARK2C, MERTK, CA8, KRT81, KCNJ16, THBS1, PTPRD, AFAP1L2, SERPINB7, DLL1, SEZ6, CD14, KCNF1, HCAR1, PROCR, CEMP1, PLAT, CYGB, MGLL, PCDHGC4, ELK3, SHISAL1, DSCAML1, SERF1A, GOLGA7B, GRK5, CHURC1-FNTB, CDA, NBEA, TRIM7, NT5M, ADAMTS3, SERPINA1, KCNG1, SH2D5, MDFI, CPEB2, PCDHGC3, RASSF5, WNT9A, SNURF, GBX2, NIPAL2, SLCO4A1, CCDC85A, TICAM2, ANK1, S100A8, CLMB, SMIM11, ZNF25, S100A9, FXYD5, SFRP2, ROR2, MAL, PLEKHD1, MAMDC2, DAPP1, CNTNAP3, RP1, SEMA3C, LAMC2, NRP1, STK32C, FRMD4A, B3GNT3, SYT15, CDRT4, KIT, NAAA, EPHA10, SLCO2A1, TLR2, NEGR1, CDH16, S100A16, MME, GGT5, CD44, GASK1A, NPAS2, SNCG, DACT2, COL17A1, RUNX2, GJA1, CST6, ITGB2, EDNRA, CLDN1, DYSF, GAL, RIMBP3, MCF2, STEAP3, FAM171A1, ANKRD18B, WNT5B, LOXL4, NCALD, HEPHL1, SFRP5, KCNMA1

Column: jciinsight-10-186409-s164.xlsx-OVCAR3_A3A_V1-OVCAR3_A3A_V1_DEGs_DN
Genes (251): XAGE2, ZNF468, MMP1, TRPM2, EHF, TMCC3, MUC16, ATP10B, CATSPERT, ZNF256, SOX11, ANKRD1, HUNK, UNC5C, TSHR, TMTC1, SLCO4C1, CLIC5, IFI16, PCDHB14, SLC15A2, ZSCAN18, IL10RB, LRP1B, CSRNP3, SH3GL3, MMP10, PCDH7, F2RL2, NCR3LG1, ZNF350, NDP, AQP6, TMSB15A, PHYHIPL, LRRC32, CRABP2, PCDHGB4, B3GALT1, IL17RD, ZNF649, SMIM22, DNAH1, MINDY4, GLIS3, PDE11A, LAMA1, ZNF28, PDE3A, ARID5B, GSTP1, DRC11, SSX2B, GPR156, ST8SIA4, ZNF559-ZNF177, SBK1, NCKAP5, MIURF, BBOX1, ZNF701, ZNF583, NPAS3, APCDD1, IQGAP2, GNAO1, CAMK4, RGL1, MEST, GLI1, ABHD16B, KRT15, GNG2, ARMCX4, EPSTI1, PRAMEF1, IQCN, PROM2, PPP1R16B, PARM1, ABAT, EPHB6, IFNE, CFAP300, NME9, GFRA3, DENND2D, ATOH8, ADRA2A, PBX1, PELI2, CFH, TMEM266, ZNF600, NYNRIN, PCDHB2, SEPTIN5, PCDH10, ZNF214, GPC5, VIT, TMEM100, KCTD12, IL18R1, ATP2B4, PPM1L, MEGF6, KRT38, SLITRK1, COL4A4, HHIP, GCHFR, LONRF2, PKD1L1, SEMA5A, GABBR2, FABP6, ENOX1, MAGED4B, ENTPD2, PTN, DOC2B, LRRN2, ZNF709, GRID2, HRK, AKR1B10, CACNA1A, MAPT, SOBP, SEMA5B, WLS, BCHE, TBC1D8B, AKR1C2, GPNMB, ENDOU, HEY1, ATF7-NPFF, LRRTM1, TMEM63C, CP, PCK1, GRAMD2A, ATP1A3, CMYA5, MAGEH1, UGT1A7, FOLR1, ANPEP, TRIM22, UTP14C, SEC14L6, AS3MT, MUC20, RASSF10, ADAMTS8, STAC, TMPRSS13, FGFR1, PALMD, SAMD9L, CREB5, PLPP4, EGFL6, ST6GALNAC1, TSPAN7, ERP27, POPDC1, CILP, CPNE4, TACR1, GFRA1, FOXD4L4, GRM1, ZNF304, NEDD9, LRCH2, NAALADL2, SYT5, C1orf21, ACKR2, ZNF100, CCDC3, GRIN1, CRACDL, FAM124A, NR2F1, RAB11FIP4, WSCD2, SULT1A1, ZNF302, C5, SLC6A15, GAS1, WFDC2, ZDHHC15, DNAH11, SYNPO2, GUCY1B1, CH25H, FLRT3, GBP2, ZNF711, IFITM1, GPR162, ZNF611, PRSS1, CHRNA9, TMEFF2, ZNF320, GGT1, SLC2A9, UGT1A6, XKR4, LGR5, ATP2B2, AQP2, ZFP28, RNF182, SVEP1, LMO1, DNAJB13, ZNF577, CCDC184, HTR6, ZNF254, PDE7B, CYP4X1, FRK, HERC3, SYNE1, TUBA8, PTPRR, GAL3ST1, SPTLC3, KLK7, NPR3, ZNF761, NDNF, SORCS1, PRKG2, NMUR1, CHFR, HSPA2, SMIM10L2A, CRABP1, C1QTNF2, NPR1, WNT11, APOL1
